Gene lists read by software from the paper's tables and supplementary files (Rummagene). Names were converted to human gene symbols, whatever the organism studied; row order is not kept.

Genes (660): BNIP3L, FOS, EIF4G2, UGT1A1, A2M, KRT79, S100A8, RPL27, VPS26A, RPL19, MGST3, KRTDAP, SDHAF2, PTPN2, KRTCAP2, NUDT17, RPS3A, CD9, HAX1, CSTB, RPS7, IL1RN, PSMD6, EIF4A2, IVL, LSM6, CRYZ, ATP5MJ, RPL10, RPL12, PIP, U2AF2, COPS9, TMEM125, IL36RN, RPL34, ANXA8, PPIB, PPIF, FTL, SSR2, RPL9, UQCRC1, CRISP3, NDUFA10, ERO1A, GPX3, RARRES2, UBQLN1, RNPEPL1, COL1A1, SCAMP3, HMGCS1, PDIA3, RACK1, ATP6V0E1, TTYH3, ATP5MG, CDKN1A, COPA, RNF11, CHP1, RPL31, PDIA6, TARS1, SQOR, RPL5, CD3G, KRT12, MAPK13, DSTN, AK1, TMEM79, PGM1, CPT2, ATP5IF1, TXNIP, TUBB4B, MRPS16, IGFBP3, PLK2, RPL28, CAPNS1, DUOX2, KRT72, AQP5, UBE2D3, COX7B, RPS25, IL1R2, RNF220, MRFAP1, KRT8, EIF4G1, UBE2S, BANF1, S100A4, SRSF3, RPL13A, UQCR10, HSPA8, RPL13, NDUFA9, HNRNPD, RAD23B, SF3B4, TAGLN2, STK25, ANXA1, SLC25A25, MBD2, PRDX1, TGM1, MFGE8, AQP3, TPRG1L, PSMB2, RPL3, S100A1, RPS27L, ACO2, GNG5, EEF1B2, MSMO1, D2HGDH, PGAM1, SRXN1, CETN2, RPS5, MGST1, AKR1C4, PTPRF, OSBPL9, YWHAH, TMSB4X, SELENOW, PHGDH, RAB12, CUL4A, RPL17, SERPINB5, VCP, COL17A1, EGLN3, KRT17, STK24, TALDO1, RPL18, CST6, HEBP2, SPTSSB, NDUFB8, RAB21, ATP6V1G1, CHMP5, KRT14, ERRFI1, RPL37, SORT1, SPARC, FXYD3, CSDE1, COX6A1, RPS10, GJA1, CDC42SE1, PLCD1, BNIP3, CRYL1, ATP1A1, SET, RPL21, MTX1, CCT8, ATF3, EIF1AX, RPL32, VEGFA, ARPC5L, RPL26, ACTA2, PAQR6, GSTM3, SHC1, SLC9A3, MT-ATP6, MT-CO1, BLVRB, PNP, TMEM171, ATP5F1E, ARGLU1, RPL11, ACTR3, PAX9, KLF5, DAPL1, MAP4, PLPP3, SLC16A1, HOMER2, PSORS1C2, POLD4, MT-ND5, RPLP0, SLURP1, RPS19, HSP90AA1, ACAT1, PSMB1, PDLIM1, RAB13, GSTP1, RPS4X, ETFA, A2ML1, CCT3, RPS11, TCEAL8, ETS2, HBEGF, S100A10, ACOT11, H2AZ1, MDH1, LYPD2, KRT6B, MNMIP1, ATP5PB, SLC26A3, TXNL1, LY6G6C, PTMA, PFDN2, COX17, PPP1R7, CKB, ACAA2, FKBP1A, TKT, SPRR3, HSPE1, CAP1, AZGP1, NDUFS2, TUBA4A, RPS27A, SNX3, MYL12B, PAIP1, RPS12, DYNLT3, GNAI3, DNAJB6, RPLP2, THRAP3, ISCA1, QSOX1, BAG3, RPLP1, TOP2B, PRDX6, SSU72, PSMB4, B4GALT2, OVOL1, SAT1, TACSTD2, RAP1A, YPEL3, LGALS1, PABPC1, BCKDHA, ARFIP2, RPL35, CHCHD10, HNRNPA2B1, MT-ND1, TSKU, SARAF, SLC25A1, RYBP, MT-ATP8, CYP51A1, COQ9, GLMP, SULT1A1, SNRPD1, SFN, RPS14, CHP2, ALDH1A3, GTF2E2, NUPR2, TIMM23, TMPRSS11A, MIF, SUCLG1, ATP5MK, RBM8A, MMADHC, TST, VAMP8, RPS15A, BPNT1, RPS9, RPL4, GJB2, RPS8, H2AJ, NFYC, TOMM20, KRT10, ENSA, TGM3, DNASE1L3, GNG12, ARPC4, CFB, AHCYL2, HMGCS2, THAP4, HMSD, GHITM, PKP1, CTNNB1, RER1, SQLE, LMO4, CNIH4, GSTM1, SMG5, RPS21, SELENBP1, PPP2CB, TAGLN, HERPUD1, SLC50A1, ACAA1, EPHA1, SNRPD3, LBP, SMS, RPS24, CA1, HSD17B2, TMEM59, COX5A, RPL29, EIF2S3, CERS2, PHB2, SERPINB1, HSPA1A, CRYAB, FNTA, SERPINB2, RAB25, JMJD8, LDHA, ATP5PF, MT-ND4L, ACP6, MT-ND6, LMNA, RPL27A, PPA1, UBC, IER3, SLC71A1, NOLC1, MT1E, TIAL1, CTSB, ATOX1, ZFP36L1, HNRNPF, ESD, CMBL, CYP26A1, POMP, HSPA5, HDLBP, PLP2, RPS27, RPS20, ETFDH, RPS29, ERP44, EEF1A1, HNRNPK, DUSP7, NDUFB4, SDC1, RWDD4, RPL35A, IARS2, VDAC2, TRIM29, IGSF3, ATP1B3, TPM4, ALDH1A1, CNBP, COX4I1, TUBB6, NAT1, CD151, NDUFA1, UFC1, UBAP2L, DYNLL1, RPL15, HDGF, ALAS1, RPS16, PAPSS2, CNN3, S100A14, SLC12A7, SERBP1, ADH6, RPS26, CYCS, FGFBP1, LAD1, CLIC1, UBAP1, RPL36A, NPM1, JUN, HK1, ACTB, XBP1, ODC1, RPS13, GPC1, MT-CO2, ACSF2, TMEM45B, HYI, UQCRH, BCCIP, RUBCNL, SERPINB4, TUBB2B, TIPARP, JUNB, SLC14A1, SDHC, HSD17B12, POLR2L, RPL37A, BTG2, CA12, MMACHC, RPS17, PPA2, ZYX, FAU, PARK7, HMGB1, BLNK, PLIN2, ACADSB, MT-CO3, RPL39, RGS5, PGK1, CLCA2, RPS3, EZR, ACADS, ECHS1, YBX1, TXN2, ELF5, BTF3, RPS18, TMPRSS11D, ADAM15, FOSB, ATP5F1C, RHOB, DDT, LGALSL, CISD1, MKNK2, RHOA, PI3, PDZD9, PRKCSH, NT5E, IRF6, ARL4A, TMEM40, RAB11A, NECTIN4, EHF, GLUL, PRDX3, APOD, ECHDC2, DAD1, RAB7A, GAPDH, PPIA, ELOVL1, KRT5, ACTG1, CLDN1, NIPSNAP2, MRPS33, COX5B, SELENOS, SEPTIN7, KRT15, COX20, FOSL1, NASP, S100A11, HSD17B13, BZW2, ATP5PO, MT-CYB, HSD17B8, IGLL1, RHEB, RRAGA, FKBP2, ITM2B, PSAP, RPL24, ING1, TARS2, RPL7A, RBM4, TMSB10, PMVK, FH, RPSA, NUPR1, UBA52, ARRDC4, IL36A, BDH1, ISG15, COX8A, GJB6, S100A12, JCHAIN, PLD3, FAM162A, MAT2A, LGALS4, MT-ND2, DSP, TUBB, MALL, UBB, EIF6, ABHD6, HMGCL, WDR26, RCAN1, PERP, NDUFS4, PRKAB2, RPS6, EIF4B, TXN, ECM1, CLDN4, DSC2, KRT16, PDCD6, LEPROTL1, ATP6V1F, SMDT1, GOLGA7, FABP4, ID1, DSG3, UBE2Q1, B2M, TPT1, SLC25A5, FUOM, ATP5F1B, CIDEA, NACA, KRT24, TUBA1A, LDB1, GAL3ST2, KLF10, RPL6, TTLL12, BHLHE40, S100A2, PRPF38B, CFL1, ATP5MC3, EIF3J, ATP5MC2, RAB1A, GSTM4, DUSP1, UCHL3, GSR, COL3A1, CCT5, PSMA7, S100A16, EEF1G, F11R, NGEF, UBL5, TGM5, PALMD, NAXE, MPZL2, GMPR2, PCBP2, EIF1, EIF3K, PDLIM2, TMBIM6, TUBA1C, ARF4, ARPC2, COX7C, DUOXA2, H3-3A, AKR1A1, MRPL9, OTUB2, RPL23, MYL9, ACTR1A, ATP5F1A, MT-ND4, SDHA, EIF3A, KLF4, ABHD17C, SPINK5, FTH1, NDUFS5, RPL23A, ATP5ME, AHNAK, RPL14, SAR1A, LPAR6, HNRNPH3, SRSF11, CYP2C18, ARNT, RPL10A
Column: 41598_2018_37397_MOESM4_ESM.xlsx-FISHER_D0VSD7_WO_B29-Gene_Name
Caption: we observed very low sensitivity for detection of temporally differentially expressed genes in Dataset **S3-(1)**  Dataset S3-(1)

Genes (8): CD47, SLC5A8, LBP, IGLL1, LPO, PRSS27, ARRDC4, CHST4
Column: 41598_2018_37397_MOESM15_ESM.xlsx-Biomarkers_in_previous_study-Unnamed_1
Caption: Dataset S7

Genes (47): PRKX, SLC4A5, ZFYVE9, MAP7D1, LY6D, SLC5A8, SERPINB2, FAM20B, CHST4, FOS, CD46, DUOXA1, LAMP2, ARHGEF18, CPEB4, IQSEC2, CD55, VSIG8, IL17RC, SBSN, HKDC1, ARRDC4, WDR47, CRCT1, TGM2, SPIRE2, DNAJC5, GPR22, GPX3, TBC1D16, TMX2, PRSS53, C8orf58, SPRR3, GAS7, PLEKHG6, KRT75, DUOXA2, SLC43A2, DSG1, CFB, PSORS1C2, NSF, ADH1C, SZT2, OSMR, KLK10
Column: 41598_2018_37397_MOESM15_ESM.xlsx-Biomarkers_in_previous_study-Unnamed_3
Caption: Dataset S7

Genes (18): DSG1, SLC43A2, GPR22, TGM2, VSIG8, CRCT1, PRSS53, SBSN, WDR47, KLK12, SERPINB2, TPPP3, KLK10, HKDC1, TMX2, PLEKHG6, DSC1, ARRDC4
Column: 41598_2018_37397_MOESM15_ESM.xlsx-Biomarkers_in_previous_study-Unnamed_5
Caption: Dataset S7

Genes (11): RPRD2, GPR22, KRT36, KLK12, FDPS, KLK10, ADH1C, CDH26, MRAS, PGLYRP2, DSG1
Column: 41598_2018_37397_MOESM15_ESM.xlsx-Biomarkers_in_previous_study-Unnamed_7
Caption: Dataset S7

Paper: PMC6345883 (part 17 of 17)
